Paper: PMC12359226
Gene lists read by software from the paper's tables and supplementary files (Rummagene). Names were converted to human gene symbols, whatever the organism studied; row order is not kept.

Column: mmc1.docx-1-Genes
Genes (9): GAPDH, ALCAM, SCGN, CNTN1, NCAM1, CADM1, LEF1, L1CAM, CADM3
